Paper: PMC7841439 (part 2 of 4)
Gene lists read by software from the paper's tables and supplementary files (Rummagene). Names were converted to human gene symbols, whatever the organism studied; row order is not kept.

Column: Table_7.XLS-Sheet1-genes
Caption: not only under the HFD but also under the normal diet (Figure 3G and **Supplementary File 7**)  The distribution of DEGs between ND-vs-NN and HD-vs-HN in the fat  Click here for additional data file
Genes (933): TPPP, DIAPH3, HPS3, CCL28, FGD5, LZTS3, TNFRSF6B, BTBD8, CSRNP3, LRRC39, ELP6, PROSER2, CCDC57, ADAMTS6, KIF18B, KIF1A, LRTOMT, FAM13C, GULP1, CYP7A1, CYGB, OTOA, LIPC, ZNF469, TULP4, TERB1, ALK, TRIM36, CGREF1, HSP90AA1, CNGA2, COL24A1, CDCA3, PTF1A, ZNF662, SSTR1, TRPM8, SCML2, IKBKB, IQUB, APBA1, IGF2BP1, BHLHE40, MFSD2A, ATP2B2, CREB5, AKR1B10, DNAJB1, BUB1, STOX1, AGTR2, CASP14, DIO3, MECOM, CFAP251, UPP2, PLCB4, ZBTB35, SC5D, ZP1, FRMPD1, TRIM65, NME1, LEF1, HTATIP2, ADAMTS17, SCTR, SAPCD2, PPEF1, SLC19A2, NIM1K, SPAG5, CYP4B1, TTPAL, CD9, CBX7, PIP5K1B, ART1, PROX1, CDKN2B, JUN, STOX2, PCMTD1, SCUBE1, IL4I1, PDE1A, NXNL2, CCNA2, NSMCE3, GRPR, ITPKB, GLRA1, MMP7, VRK2, GSK3B, DLGAP5, POLD2, DHX58, GRB14, CRISPLD2, LRRC34, HSPA5, CYP51A1, TRPC5, PITX2, ATP13A5, CIDEC, TTLL7, UNC5A, CEP162, IL18R1, KLHDC7A, SPATA1, HTR3A, ABHD5, DCLK2, MVD, EMCN, DYSF, MLKL, CDK1, PIBF1, TRPA1, GABRA4, MXD3, ULK1, ANKRD22, STC2, GIMAP5, LHX8, LRRC20, PLK3, GGACT, PRAP1, CDC45, ADAM22, OSGIN1, SSPN, LRRC49, ALG11, RIMBP2, GUCY2C, NEK3, RGS16, NR4A2, APOLD1, KIF20B, INPP4B, BIRC5, MYBL1, KNSTRN, PHGDH, CCDC14, TMEM132B, GPR183, LECT2, NPFFR2, GPX2, IFT54, TRPC7, SRCIN1, CCR8, NPHP3, KAZALD1, RSU1, VSTM4, ETNPPL, STXBP6, PTCRA, RNF19B, ECT2, CCK, MARCO, THSD1, HSP90B1, PIK3IP1, RGCC, LURAP1, CDKN2A, NBEAL1, HORMAD2, PPP1R16B, CCDC121, KCTD16, TMEM52, MBOAT2, MT3, ACBD7, KIF26B, PLXNB1, PLIN5, CD226, NXNL1, TARP, FRMD7, SCG3, DEPDC7, MOGAT1, PTGDS, ATP1A3, IGLL1, CCL1, SIDT1, CYB561, PAX5, KEL, EFHC1, ASS1, AKNAD1, COL4A5, ATP10B, BCL2A1, GJA1, ADSL, RERGL, MYCL, ENPP6, HLA-DRA, SV2B, STXBP4, HERPUD1, THBS2, PLIN4, CDH4, CENPW, CEP135, CCDC170, SLC17A8, GYPC, SLC6A17, CCL20, NDNF, SYNE1, LTC4S, KIAA0408, SULT1C3, TLCD1, LYSMD3, MPP4, JPH2, JUND, SMC5, NAALAD2, CCN5, AASS, VEPH1, ODF1, TMEM255A, BHLHE22, FOXI1, ELF3, PRKAG2, TCF4, ANKS6, HTR1F, IFI6, HSD17B7, TRPM1, MID1, AEN, PRMT8, CDKN3, BATF3, SLC6A9, ADORA2B, GUCY1A1, BCAN, KAT2B, ME1, MLPH, MAEL, LAPTM4B, KIFBP, NOTUM, RTTN, PITX3, HSPB1, GPR143, FUCA1, HACE1, FCGBP, CACNB4, LRRC58, SOST, NTRK3, GRIN2C, GPR156, DCSTAMP, GPT2, ACVR2B, CABLES1, CAPN5, SCRN1, LRRC56, KLF13, ITGB6, KCNK5, RAPGEF4, LIPG, FLT1, CLCNKB, POPDC1, MAFB, SNPH, ADGRV1, HMGCL, PBK, FAM110C, HAO1, LMBR1L, PIF1, TESMIN, EML6, ATP6V0A4, SP4, CR1L, PPIP5K2, NMRK1, SH2D4A, OPN1LW, KCNK10, CNR1, TIMP3, SLC22A3, TRPM5, NUF2, CD38, CHRM2, RUMY1, CHRNG, S100A11, SLC22A15, SERPINB2, RASSF9, KNTC1, HECTD2, CSF3, SFI1, ADAD1, VEGFD, CFAP44, ZFAND5, TIAM2, FABP1, ADAM23, PNPLA4, SPINK7, TGFBR3, ANKRD42, ADAMTS15, CH25H, WFDC8, AMER2, LRG1, MT4, CYP26B1, TMTC4, KCNJ4, ABCA7, SHC2, CIT, COMTD1, MAP3K7CL, PARD6A, SLC9B2, S1PR1, CHRNA4, MSC, SLC20A1, KIAA0319, NKX6-2, USH1C, RGS12, PRRG1, WNT6, CEP57L1, KBTBD12, SLC51B, MYC, BPI, SPATA4, ESYT3, ANK1, IKZF2, SLC41A3, NUP210L, ANKRD33B, GALNT16, MSMO1, ASMTL, HDAC4, WWC2, MLH1, CD163, PPARG, BLOC1S3, ADAMTSL5, ERRFI1, GPC5, MCL1, PIMREG, MMP1, PDE11A, ADAT1, ATF3, LEAP2, LPAR3, SRR, KCNG3, CHADL, TLR5, LRP11, LRRC8C, TUBB2A, WWP1, ENTPD7, ARHGEF9, DIO2, ARRDC4, LRRTM4, COL9A3, RIMS1, PLAG1, HSPA2, NR4A3, HKDC1, CREM, ADGRG2, CRHR2, GPR171, P2RX6, ARHGEF1, SHLD2, OBI1, PTPRQ, KLF15, B4GALT6, PER2, NIPAL4, ASTN1, S100A6, TRPM7, GALNT3, KCNT1, TEX14, ROBO1, PCDH7, CD28, NOCT, GPAM, BCL11B, GPC1, KCNE3, CPT1A, SNX11, SH3TC1, RASGEF1C, SCAP, LRRC19, B3GALT5, PPP1R3B, CEP250, VILL, PISD, CA8, AGL, SLC22A13, FASN, CCKAR, LGALS3, CLCA2, SPC25, CCL4, GPX8, C1QC, SLC45A3, HMGCR, SKA1, CYTH3, CDC7, TCFL5, SLC35F3, NPTX1, YJEFN3, PCSK4, SLC7A7, PLA2G4B, NEK2, GLUD1, SKP2, GAS2L3, STRIP2, SRRM4, UNC5D, REEP6, HPS5, HAL, AVPR1A, RAB7B, GUCA1A, ID4, NAB2, SGO2, KPNA2, PANK4, ASB12, SMYD1, PPARD, SLC26A8, CCP110, TKFC, ARHGEF10, DIPK1A, GPR27, TMPRSS11F, PLEKHH2, RNF144B, ADGRD2, RHBDL1, PCK1, POF1B, DYTN, ACOD1, PRR15, PHLDA2, JAG2, FIGNL2, PHKA2, TK1, PUS10, SACK1F, HTR1D, S100Z, THY1, UBE2T, CYP8B1, DUSP16, TBC1D32, DHCR24, DNM2, HTR2A, GDA, PLCH1, CNTRL, APOF, GPR55, TCN2, YPEL4, GABRP, FAM184A, RGS6, RAB20, KCNT2, CCNB3, TNFRSF14, DUSP5, BASP1, AASDHPPT, BOC, NCKAP5, IFI27L2, ZFAND2A, FOXG1, ANGPTL3, TOPAZ1, CENPP, CENPO, FGF14, TOP2A, SLC6A4, PLIN1, LEKR1, SLC16A3, TRIM50, FLVCR2, MAP3K15, EFCC1, GRTP1, CA4, DACH2, EFCAB7, IDI1, AOX1, SERPINA3, HUNK, PCSK9, H3C10, OTUD1, LRP6, CERS3, CD8A, ZAR1L, TOR3A, ACSBG2, MSRB3, PLPPR5, UNC5B, SLC22A16, SATB2, TAGLN, SLC35E4, TAAR1, PRODH, HES4, CNTN5, TMEM169, MPHOSPH9, GAB2, TCF7L1, PAK6, FANCL, IL22RA2, DPP4, ADCY1, CADPS2, LAMA2, GSTA3, NEDD4, PNLDC1, OTOP3, PHACTR1, ACACA, TLX1, ONECUT3, TNIP2, GPR157, ANO8, GLRX, G0S2, SAMD11, STARD9, RRAD, PLK1, SCD, XCL1, PRELID3A, KLF6, CENPA, ARG2, MIS12, B4GALNT3, TTK, PDGFRL, AGR3, GRIP2, NCF2, VAMP1, FGFBP1, MUC1, LONRF1, FAM151B, FAM222A, SCNN1A, ANO4, NCAPH2, ATP2A2, MASTL, MAK, SAMD9L, CKAP2, CD80, THBS1, HLF, CDC20, TMX1, HSD3B2, PEX5L, SMIM18, GATM, TRIP11, BHMT, SLC5A9, PAPSS2, ACTA1, ZNF831, CAPSL, NPFFR1, CRYBA2, LIMCH1, EREG, ABCC8, LDLR, MIDN, C1QB, RFX3, TRMT13, ALKAL2, SIX1, RNF208, MOV10L1, LPIN1, IGSF21, BAG3, STMN3, WDR86, SIK1, DDX60, CERS6, SLC47A1, ABRA, BARX2, ENPEP, AHI1, ITGA7, SVEP1, XIRP1, SACK1D, PHACTR2, TLDC2, PLEKHH1, BEND4, EGR2, PYGO1, PLSCR5, SLCO1A2, FDFT1, ASPG, CYP21A2, ZBTB16, SLC7A9, VPREB3, FRMD5, RALGPS1, KLHL41, DNAH9, CCKBR, ARHGEF3, PPP1R3C, AMY2A, FNDC7, CCDC141, IL1R2, THRSP, BST1, NSUN7, GJC1, GPRIN2, CHRM4, ITGA4, CCDC181, SCLT1, FDPS, IRAK1BP1, MAB21L3, ZFYVE28, SLC16A5, NSDHL, SGO1, CSMD2, TRPV3, SEC24D, MINAR1, RBM46, NXPH2, GREM2, BORA, ACSS2, GLRA2, FREM3, THSD7B, KIF18A, COL25A1, DHCR7, CYYR1, IL22RA1, MNS1, VWF, CRHR1, GJB5, PTTG1, FOXO3, LEPR, CDH23, CCR9, KIF25, PDE6C, ZFC3H1, SREBF2, CEP295, ARHGEF26, BICRAL, SPATS2L, TAC3, SDR42E2, SLC22A5, OAT, HHIP, PRKAR2B, EMX1, IGFBP2, LRRC66, EPHA2, OVCH2, FAM167B, ACKR4, MRPL38, CCDC18, ITIH5, CKS1B, EDA2R, DNAJA4, TNFRSF8, HNF4A, ACCS, CORO6, RDH16, JAKMIP3, HSPB7, CDHR5, ACSL5, CASR, KIF4A, GJB2, C1QTNF12, GBE1, EFCAB14, ADAM8, BHLHE41, ZNF366, CHIA, IFNLR1, SCN3B, KIF26A, PLAC8L1, LCA5, MMRN1, GABRB2, SPAG6, CNTF, MPP3, OSBPL3, PPEF2, ATRNL1, CP, UNC13A, BCL2L1, ABCA12, CFAP210, CCDC110, PLIN2, ARHGEF37, PPP4R4, GADD45B, AOC1, PREX2, PLCH2, SLC4A10, SLC22A2, PXDC1, ODC1, FNIP2, TOX2, ST8SIA4, TULP1, MPP2, NT5E, KIT, HSPA12A, RRM2, LRRC52, ADAMTS19, KAT2A, NKTR, SMOC1, GPR37L1, CHRDL1, TLE4, H3C1, SNTG1, GABRR2, SQLE, SPAG4, NEB, SPC24, EOMES, OTULINL, VASN, LSS, TASOR, FICD, EVPL, WNT2B, LRRCC1, TRAIP, SUSD3, GPNMB, KCNH2, GTSF1, FTCD, KIAA0753, PIKFYVE, MALL, AURKA, ARHGEF39, SGPP2, TRIM2, SIAH3, TTC3, HPSE, SLC22A31, CCR6, DPF3, UBE2C, CDKN1A, TBX19, SCNN1B, PACSIN1, SLC26A3, SFTPA1, CDHR2, XDH, PPP1R3G, PRODH2, DIPK1C, RACGAP1, PFKFB3, FOXO6, FGFR1, HSPA4L, NUAK2, CDKL5, ACOT12, HTRA3, AACS, OTUD7A, MCF2L2, HJURP, FKBP5, CALCRL, ADTRP, GPR82, UPF3A, ARL10

Column: Table_4.XLS-ND_fat-VS-NN_fat_DEGseq_Method-Symbol
Caption: not only under the HFD but also under the normal diet (Figure 2G and **Supplementary File 4**)  The distribution of DEGs between ND-vs-NN and HD-vs-HN in the liver  Click here for additional data file
Genes (1019): SLC13A3, MELK, HOXC6, CENPI, AANAT, PCDHAC2, FJX1, IGSF3, ANGPTL3, MYH15, TDRD12, MYPN, F3, MGAT5B, CRYGN, CHST4, SERPINA10, SYT1, HMGCS2, DDO, RNF122, HMCN1, SCN1A, TRIM29, F13B, CCNB2, FLVCR2, GATA4, SLC16A10, NUAK2, A2M, POLD2, DLGAP3, EPHX4, CIP2A, GFRA2, HNF4A, RGS17, XKRX, CCKBR, DNA2, PTGS2, SMOC1, HIF3A, C5, P3H2, TAFA5, IDO2, DNER, AGXT, CDC45, CNGB1, UCHL1, HSPA12B, BPHL, PTHLH, PPARG, NT5DC2, EPHX1, SLC23A1, UPB1, NFASC, TMPRSS6, CHRM2, FASN, MCOLN2, IRS1, SMC2, SLC12A1, NPTX1, TLE4, FBP1, BBOX1, GRHPR, GABRR2, HS3ST5, GAMT, KERA, ARSL, ST8SIA5, GFRA4, NPPB, MAPK8IP3, MAMDC4, MKI67, LAMP5, GINS1, SERPINB5, SPP2, FAT2, ENPP3, WWC3, MSC, SAMD14, KPNA2, MAP7D2, LRRN3, PAMR1, WNT2, SELENOM, UPP2, FOXN4, DSP, SLC38A3, SRRM4, CES1, DCLK1, UNG, PLCL1, GLT8D2, DGAT2, RASD1, F9, HSD17B1, KPNA7, HSD3B7, ABCG4, CTHRC1, CTNND2, CAMKK1, FBN1, ZBTB7C, TTC9, FST, PNPLA1, FGD3, SERPINA3, GJD3, IGSF10, ARSI, SPINK5, STOML3, IRF4, TTR, GRIA3, DHRS11, PCDHA3, ADAMTSL3, SDSL, ABHD3, C8B, STC2, IFNLR1, MCRIP2, GSDMA, TIMP4, PSAT1, CHRDL2, FTCD, SAMD15, COL5A1, NETO2, TBX5, PNPLA3, LAMB3, AOAH, DBNDD2, CYP11A1, LEAP2, FADS2, ACBD7, CENPQ, PODXL2, SERPINA9, MT4, ANGPTL4, SLC2A2, COL14A1, ALDH8A1, HAO2, FGF16, DNAH5, BUB1, TF, TPX2, APC2, AGMO, KCNK2, PCDH12, PARPBP, RXFP1, HGFAC, EXO1, TTC29, MYT1L, ACHE, CELF5, PLEKHD1, FAIM2, HSD17B7, PRKACA, MYCL, LAMA2, RORC, IRX2, PITX1, HMMR, GATM, ABCA12, ERI2, BLVRA, CCL19, PLA2G12B, CORO6, IDI1, CALN1, ATCAY, AFF3, TK1, SGCZ, HAGH, INHBE, NDRG4, FMO4, ATP2B2, NCAPH2, CENPW, KIF18B, CAPN9, GCHFR, JCHAIN, KIF4A, NOS1, MYBL1, HOXA10, KRT7, ASTN2, EVL, TYRP1, VTN, EMILIN3, GLRX, KMO, SETD9, NIPAL4, MBL2, RXFP3, MAB21L1, LOX, ACAN, CCNB3, DNAH10, NSDHL, LRGUK, PCSK9, UGP2, MAP7, GJB3, LMOD3, CACNA1S, MSX1, MSX2, CREB3L1, SHROOM1, ZP1, ADAMTS15, SULF1, PACSIN1, FRMPD3, HTR4, FGG, STK32A, SERPINF2, AQP5, SQLE, KIF18A, ST14, CRLF1, CDHR2, CLDN19, GCK, F2, PLIN5, SHCBP1, APOC3, TTC36, TSNAXIP1, TMEM200A, ELN, RYR2, SULT4A1, HPS4, MTUS2, C8A, GAB3, SERINC2, TRHDE, CYP17A1, MASTL, CDO1, MICA, VILL, NUSAP1, MOGAT2, PCDHA2, ALB, CADPS, ALDH1A2, SLC51B, COL1A2, FHOD3, FBXL12, RNF186, TMEM37, ECT2, NEK2, WDHD1, ADAMTS6, SLCO1B1, NR1I3, MDGA2, SMPDL3A, KL, KNL1, CYP24A1, POLN, TENM4, IP6K2, DPEP1, GJB5, GRB14, ACACB, SLC25A42, CDK1, EML5, SH3BGRL, ETNPPL, CKS2, S100A10, GREM2, CHSY3, SERPIND1, ACTA1, BRCA1, BCHE, LTBP2, ALDH1L2, PDE4A, ALDOB, APOA2, CYP1A1, NOTUM, CPAP, SPAG5, KIF15, ZNF488, LRRC4C, PCDHA7, TMEM82, IGFBP1, LNP1, RUNX2, HOXA9, CCK, CRTAC1, PAPSS2, XCR1, EGR2, VSTM5, EXTL3, NIN, CHADL, KNSTRN, SOX21, PTN, AHRR, LSS, IGLL1, E2F7, C7, FKBP10, ELOVL2, CEP55, PDE6B, DHRS9, SLCO1A2, IGFALS, TBX22, COCH, CYP26A1, RTN4R, IL17RD, ATP2A1, CKAP2, EGR4, RHOB, EXOC3L4, IGFBP5, MMEL1, EDAR, KAZALD1, MATN3, CREB3L3, PAK6, HOXC9, TUBA4A, AURKA, SERPINA1, TUBB2A, FGA, ITIH2, QPRT, ERICH5, ORM1, SPIC, HAPLN1, CYP27A1, SGTB, DPYS, ENPEP, IL1RAPL2, RACGAP1, S100A9, RHPN2, PASK, ECM1, ADAMTS8, DRC8, SIGLEC1, TBC1D8, NR4A2, ENTPD2, SLC26A4, TIFA, SHC4, CPS1, FBLIM1, KNG1, TMEM35B, TMEFF1, RHOBTB3, LECT2, GSTZ1, CENPV, CMBL, PBK, LRRC52, B3GNT5, XCL1, PIF1, SLC16A12, NACAD, SREBF1, ZMAT4, SULT1C3, GRIK1, TNNI2, ACTC1, UBE3D, SLC25A47, NUF2, SGK2, GREM1, CDH17, GC, LRP1B, MOV10L1, CHSY1, B4GALNT4, CDH1, CFAP70, CDH20, CLCNKB, DUSP28, LOXL2, TGM3, XIRP1, GJB1, LZTS3, SCD, WIF1, DOK2, GPR132, DTL, P2RX2, NDEL1, PTPRO, CENPL, ARMC3, COL27A1, SPNS3, NEB, MYL1, FER1L6, KCNAB1, PCDH10, PDE1A, PAQR9, GRXCR1, IL21R, CYP7A1, SCUBE2, TUBA1C, FOXO6, NIBAN1, MASP1, NLGN1, GRP, TMEM158, HOXC8, NCS1, RANBP3L, TP63, CPXM2, TACR1, EGF, DIO3, IGDCC4, ACSM5, STK31, HABP2, HES6, NT5DC3, RASAL1, GZMM, OPRL1, PLG, MALL, GABRA2, INSM2, HOXB3, DEPDC1B, METTL5, TINAG, RNF144A, CPN1, PLIN4, FETUB, CYP4V2, GART, PRPS2, TMEM233, TRAIP, CACNG7, MUC13, MYO1H, LRRN2, ZP3, F7, INPP5J, MYL4, FFAR4, ATP6V1C2, IL22RA2, CNTNAP5, TM6SF2, LEF1, MAPK10, ANGPTL1, ABCG1, RGCC, SERPINA5, ELOVL6, ASPM, SCEL, PRELP, INA, ACP3, ADGRG4, HOXD8, PTCHD4, PLPP4, EGR1, TMC3, BDKRB1, MXD3, MEGF6, MRC2, MAP1LC3C, DNAH9, COL1A1, TMEM26, ATP9A, SERPINB10, IGDCC3, CDC20, WDR64, OLFML2B, RPH3A, HFM1, XPNPEP2, RSPO2, BUB1B, HRG, SLN, SALL4, TLCD2, AMER2, GBP7, ACE, SREBF2, ADH1C, KIF14, PLPPR5, PDK2, HCN2, HS3ST6, SLC8A3, STMN1, TNFSF4, F2RL1, IGSF5, CBX7, TUBA3E, DNAJC22, FGF13, CISH, PLA2G3, BCAT1, PGLYRP2, SOX17, ADAM19, CDK15, CYP3A7, HS6ST3, CCL4, MLNR, APOLD1, CRP, C3, KIF2C, ADAMTS1, FAM20C, AMER3, CPB2, UROC1, PAX5, MMP27, AMBP, BORA, MAB21L2, GNG4, PRIMA1, FOXM1, SHH, DACT2, COQ8A, KHK, NRXN1, ADRA2C, TOP2A, KCNV1, CGREF1, POR, PCBD1, LRRC15, FSHR, GLDN, APLN, CENPK, ADRA2A, B3GALT2, NTM, CLCN4, GLIS1, HSPB7, SHQ1, TRPV1, POU2AF1, CIB2, GRIA1, TLCD3A, CD28, CHST8, PCDH15, TAT, DSCAML1, ADH6, SLAIN1, PAPPA2, C1QL2, ISLR2, NTN1, INSC, ARTN, DOC2B, H3C1, DHCR7, RUMY1, HPX, CHIA, VSNL1, DNAAF11, TECRL, RBM20, FABP3, ADRB3, ABHD12B, MYLIP, INSIG1, CENPF, MAT1A, GPR25, ISM1, TMEM184A, MAP1A, NARF, SERPINB2, MTTP, CYP2C8, TNNC2, AQP12A, PROZ, USP35, IL15, UBE2C, GAS2L3, GPR37, GDA, CA10, PLK1, RHOF, ELAVL4, PHYH, CYSTM1, NDC80, ABCG8, FMO3, NXPH2, PPL, B3GALT1, CYB5A, GFAP, DIO1, KCNC4, VIL1, CCL5, EN1, SACK1D, NTRK2, SLC1A6, PRSS23, ADTRP, PLK2, LHCGR, KIF1A, PDK4, SKA3, SCN4A, CCDC3, RANBP17, CWH43, LRTM2, CBLN2, FHL2, ADGRA1, FAH, MEGF11, KCNG1, LDHA, TDO2, TM4SF4, COL8A2, SLC15A2, MYADML2, MSMO1, MUSK, SLC17A8, LRRC66, VWA5A, GGACT, DHCR24, AMN, NSMCE3, SOX8, ASPH, ACVR1B, IHH, MTBP, CLDN15, CIT, MRPS34, TCHH, GRM3, CKS1B, LACTBL1, SIGIRR, RIPPLY3, GOLPH3L, FGF22, PSPH, PDE8B, MFAP3L, ANXA13, PLCXD3, TRIM66, SLC6A12, CAVIN4, ASS1, PLEKHN1, SLC6A6, APOA1, FANCD2, FADS6, KLF15, MLIP, HAO1, ADGRB3, CA3, EPCAM, MZB1, PAH, KIF24, NUDT12, BCL6, THRB, KCNK12, CFI, SLC15A1, DRC11, CCL17, SCN5A, OR5AS1, SORCS2, ARHGAP19, NPAS3, GRIK4, MLPH, ANKS4B, FAM222A, GPC3, FOXA1, AHSG, PPA1, DENND2D, PTRHD1, TTC8, NIM1K, MDK, CLCF1, COL6A3, AGXT2, NR0B2, OTOF, PTTG1, A1CF, DDAH1, GCNT4, SLC38A4, AOX1, ITIH3, PRKAR2B, SSTR5, SPAG4, PRXL2A, CITED2, OSGIN1, TNN, ATP7B, SLC1A3, PGAP4, ACSL6, SERPINC1, IGFBP2, PCP4L1, ENTPD8, GALR2, NR1H4, SCTR, HAAO, SLCO5A1, WNT16, PATJ, HTR1A, SDR42E2, HTR3A, VEGFD, FBLN5, APOB, ADAMTS2, COL8A1, EDN1, PLXNA4, CORIN, CFAP100, BEND7, HOXB9, EOMES, AMY2A, GPT2, SOCS2, P2RY14, ALPK1, CXCR5, HPD, NR4A3, BHLHA15, NSUN3, DDC, ATF3, SRPX, NDP, UPK3A, ASPN, CCDC92, ANLN, SPEG, PIPOX, CENPP, TAFA2, TUBB2B, SVEP1, SLBP, DIAPH3, CCDC102B, FGFBP1, TGM2, TNFRSF6B, FNBP1, CFAP251, PLEK2, IGF2BP1, MFAP2, AGT, CRHBP, SLC24A2, CENPE, C1QTNF12, NGEF, TMEM72, DGUOK, CNTFR, LPIN1, RRM2, RSPO4, ADORA3, DLGAP2, SCUBE1, BCL2L14, XK, HGD, RGN, HPS5, CRABP2, TBC1D9, DIO2, YJEFN3, KIF20A, HCN1, LRRC7, ACKR4, DDHD1, SLC37A2, NHS, PROC, PPP2R2C, PTPRU, INHBB, NKX2-3, TTPA, SATB2, CDCA3, ANKRD1, TMEM121, GCNT1, EIF4EBP1, ITGBL1, ADAMTSL2, ATP8B3, TMEM63C, HIP1R, ARSD, STX19, ERCC6L, GTSE1, OPCML, MYBPC2, GPRC5A, KNTC1, LYZ, VWA1, AMPD1, CADM3, TREM2, PMEL, FGB, SLC4A4, USP18, KIF23, MRPS30, LRRN1, FANCI, APOH, CHRNB4, FRZB, NOG, SLC1A1, COL6A6, MT3, SALL1, FOXD1, GALNT17, MAP3K7CL, FOXA2, FGF12, PHGDH, NME4, DOCK3, XDH, GPNMB, SPC25, CMYA5, ZBTB7B, FNDC1, GDPD2, PIGR, ARID5A, SUSD4, IYD, PSD2, CCDC80, AOC1, SLC51A, APOA4, TMEM117, HOXC5, GABRP, TNFRSF13B, SERPINA4

Column: Table_1.XLS-ND_liver-VS-NN_liver_DEGseq_Met-Symbol
Caption: (CISH) coding sequences were amplified from chicken liver cDNA by PCR using specific primers (**Supplementary File 1**)  The specific primers used for plasmid construction and qRT-PCR  Click here for additional data file
Genes (1057): B3GNT2, MAP3K15, KIF14, KLHDC7A, PSME4, PCBP2, BTG1, SRGAP3, ATP13A3, CA5B, KCNJ15, SYBU, RBPJ, GCLM, COL9A3, SLC17A5, HS1BP3, NOXO1, DOK2, IGLL1, PPM1H, LAMB4, EDN1, SYNE3, IRS4, MTHFD2, FMOD, GCLC, NKX6-2, TMEM229B, LYG2, P2RY14, TCFL5, EEF1A2, CRYBG3, MTTP, NFKBIA, KREMEN1, ADSL, COL1A1, GMPR, FRMPD1, CHRNA4, MYRIP, FUT9, DNAJC2, ODAD4, CCNY, TMEM163, DOK5, AVPR1A, XCL1, FGD3, H3C10, PCDHA11, GATM, ZKSCAN7, ZNF367, ITIH3, NCKAP5, FAM124B, ALPP, CACNA1D, KANK1, ANO9, GHSR, TRIM65, NCAPH2, PLEKHH1, RAB3IL1, MPP3, PCYOX1, MMP28, CPE, ZNF143, OPN1LW, CSRNP3, TUBA4A, VSIG4, ELOVL6, SRRM4, WDR86, ASNS, TRPA1, FGF19, BGLAP, ENO2, MED6, ST8SIA4, SDCBP2, VANGL1, CYP17A1, UCHL1, PLAAT1, SMIM3, PPAT, LMLN, TDRD1, IL7R, RGPD1, NT5C3A, LIMK2, LRRC66, ANK2, S100Z, PCSK9, LRRC34, IP6K2, TSKU, ZDHHC14, RRS1, SLC38A1, ACADSB, SMOX, SIGLEC1, PPP1R3C, VEGFD, AREG, SAPCD2, ACOT7, TRPM7, TWIST2, SPEF2, THSD7B, NME1, LURAP1L, GLRX, GPR27, FER1L6, ACSBG2, YME1L1, PCSK5, CDKN3, AMER2, FBXW9, PTPN1, SLC67A1, EIF6, TRPC7, B3GALT5, PIK3AP1, TPI1, ST6GALNAC2, OAT, FHOD3, DENND2D, RGS16, RYR3, RRP8, KLF9, ZAR1L, MAMDC4, TTLL7, MOGAT1, ENPP6, CD14, PKP3, AARS1, SH3BP4, CYP26B1, GABRB2, CRISP2, GSG1, H4C15, CXCR4, PREPL, FMO5, TM4SF4, ACAA1, LTC4S, DNAH9, APOA4, IYD, MEIOSIN, RGS5, SLC5A6, STAT4, ANKRD42, NID1, CYP21A2, HS6ST1, TOX2, UBE2E2, SQLE, TRMT9B, CPS1, LECT2, TM6SF1, COMT, ASPA, SCEL, TCEA3, COL25A1, NTN4, LRRTM4, NEU2, USP24, AGTR2, DKK2, SMCO4, WDR77, DOLPP1, COL4A5, TP53I3, UBXN2B, CD72, DIPK1A, AACS, IL17B, C2CD2, ASTN2, CA4, ARHGEF37, SOCS3, GABRA3, DUSP8, C1QTNF12, ANKRD33, FBXO30, CYP51A1, ITPR3, VAPA, MYADML2, SLIT1, OSBPL3, SHMT1, DOCK3, CEP57L1, MPHOSPH10, FAM81A, ZNF644, WFDC8, TNFAIP2, ASPG, CORO2B, CFAP44, THRSP, ANGPTL3, DDO, VILL, ADAM8, SCTR, APOA5, PLXNA4, RASEF, OTOP3, POR, ABCG1, BCL6, HSD17B7, RETSAT, INA, CFAP251, THBD, SEBOX, SEMA3C, BEND3, LZTFL1, ANXA13, CCR6, CUX2, CEP162, MLLT3, PPRC1, MIS12, SPINT1, DNAH10, CKS1B, DIO3, TRIM63, LDLR, LAPTM4B, PTN, LMBR1L, FGF14, THEMIS2, AGPAT1, ZFYVE28, CCNG2, TK1, GUCA1A, CYP7A1, CCPG1, UCN, LRRC58, RGS1, PACRG, COQ10B, TP53TG5, GALNT3, IFI6, NPTX2, PBK, MED13L, TJP3, LPIN1, EFCAB14, TRPV3, STK32A, KIAA1549, DIP2C, ADCY1, AGPAT4, FBP2, MAPKAPK3, GPRC5A, WWC2, OSBPL6, MAPK8IP3, MST1R, DIO2, PPA1, AIFM2, DHX29, DSG2, S100A10, MINAR1, PRELP, FMO3, NOB1, HID1, TLL2, TOP1MT, GFRAL, FNIP2, STAR, PDGFRL, SAMD12, FAM124A, CISH, CYP1A1, SC5D, MXD3, PDE12, GALNT11, IQUB, ANKRD55, DPP7, TMEM41B, FREM3, TDRD15, TNFRSF10B, DDA1, BRINP1, MAB21L3, GNLY, DNAH3, TECR, STXBP6, SLC17A9, SLC19A1, MASTL, CGREF1, TARP, NUDT4, NR3C2, SAMD10, TFPI, ASCL1, RGCC, STARD4, NEGR1, SCNN1A, SLC20A1, POPDC1, COLGALT2, KIT, SLC7A11, SLC27A4, SORCS3, MSLN, NDNF, ECI2, ARL2BP, MRPS30, DSCAML1, CASR, SACK1D, SYT16, AGXT, MID1IP1, CXXC4, HOMER1, SERPINF1, FABP6, GLRA1, TMEM106C, ZBTB2, PSD2, TMEM37, UGGT1, SLC6A9, AMPD1, IGF2BP1, GRB10, LEAP2, PLN, TRNP1, MTHFR, NHS, HEXD, ZDHHC23, PYCR2, CNPY2, FCHSD2, GPR37L1, FBXO2, ZFHX4, SSTR1, BTBD8, BLOC1S3, TMEM132B, NFX1, ZPR1, TRPM5, PCP4L1, GCNT7, PDX1, XKR9, KIF26B, POLD2, SELENBP1, RGN, FDFT1, HKDC1, PANK4, NCEH1, TMEM108, ACTR3B, CHIC1, ADGRV1, FAR1, BTBD17, ADAP2, NR1D2, CRK, KIAA0408, COL13A1, CD80, A2ML1, CHCHD10, MYO10, APELA, RASGEF1C, RTN4RL2, GBP7, GP1BA, MMACHC, ADGRF4, MMP23B, USP40, NT5C3B, HTR4, SLC25A39, GNAL, GDPD1, TLDC2, ACCS, TTC9, SSTR3, DUSP5, SLC41A3, H3C1, NPFFR2, TBXT, COL18A1, CENPV, SCN3B, KIAA1958, INHBA, PPIL6, LEF1, TOR1B, TKFC, MARCO, PIK3CA, DAB1, STAP2, IGSF10, KIAA0319, CDCA3, MGAT5B, ERO1B, BCL7A, VPREB3, ABCC4, MLF1, TUBB4B, SLC6A12, FBXO41, PLXNA2, PEX11A, TARS1, BRSK2, CYYR1, NEK5, RASAL1, FOXN4, RASA4, RGS8, PCDH7, TMOD2, CEP97, P2RY10, SLC25A15, SORD, PC, LSS, WASHC3, SH2D4A, TMEM116, RMDN1, GRIN2C, HSPA4L, PID1, RAPGEF4, LYZ, SP5, TGM4, FRY, HNMT, OVCH2, IGF2, CHRM2, TBC1D9, RAB33A, ATF4, TBC1D19, RAB31, PTDSS1, SFXN1, MFAP5, DND1, DNASE1, FLT1, RRM2, SERPINI1, CYP3A4, FGF1, MAP1B, AMPD3, CCDC13, SLC25A6, SCNN1B, CARMIL1, HLF, RNF149, STRIP2, GPT2, STAC, ACLY, GJA1, CACNA1G, HSP90AA1, SCG3, CLCNKB, SMIM20, IGDCC4, PDE4B, CCDC92, FAM222A, IFI27L2, TMEM120A, ATP1B4, LCA5, SACK1F, CHN1, RIF1, SCUBE3, TMEM63C, MEGF6, HEPH, STC2, LRRC23, SLC39A8, RNF152, MC5R, FSTL3, INSIG1, VPS54, MBNL2, ZYG11B, WNT6, B3GALT2, HSPB7, NCOA4, NIPAL4, PER2, MPC1, MDK, NR0B1, ANAPC16, NPM3, BEND6, MMP9, GJB1, TOR4A, ABHD12B, TF, MUC1, RIPOR2, EN1, IGF1, ECM2, COA7, NMRAL1, PAICS, EIF2S2, DENND1B, LACC1, TMEM8B, SLITRK5, PRKAR2B, C6, KCNE2, AQP5, KYNU, HSPA8, ACACB, PXDC1, HSPA5, SERPINA3, CX3CL1, GUCY2C, SSPN, SLC7A3, ITGA4, UNC5A, CACFD1, TIPARP, NEBL, CORO6, SHROOM3, CCDC14, CNOT6L, SLC1A2, GRIN3A, NLE1, SPIC, DUSP22, EPHA1, HSPH1, ZNF662, TBCC, SPAG17, C1QC, DRD5, NBEAL1, PPP1R3G, SLC2A9, AMPH, CCR9, NOS1, EEA1, FLVCR1, VSTM5, BLOC1S1, ANXA8, CR1L, CHD1L, SPEG, SCN4A, ANKRD22, SYCP1, ALDH3A2, ADGRG2, CTBS, HSD17B4, KLHL38, SLC2A2, ANKRD10, METTL21C, ANGPT2, SIRT3, HSP90B1, IDO2, SARDH, LAMA3, HMGCLL1, SLC9B2, HAGHL, SCD, EPRS1, APLN, IKBKE, DHCR7, CD8B, ARTN, ATP6V1G3, ITGA6, BHMT, LDHB, HUNK, FHL2, SPATA4, CORIN, SALL1, ADIRF, MCRIP2, GPR18, TOR1A, CEP20, HHIP, ERMP1, MT3, CERT1, ETNPPL, ELOVL1, NPAS2, AGR3, RIPK3, PDPR, IL21R, CEBPA, SLC4A10, GRB7, RCAN2, MVD, XBP1, KCTD16, ABCA12, PDZK1, SETD4, DHCR24, APOF, IGF2BP3, HHATL, MT4, UNG, ACAD11, EOMES, SRL, SUPT3H, ATP13A5, CENPK, AFG2A, GLDC, CDC45, IGSF21, BAIAP2, BPIFB6, SMYD1, CIART, AMN, DENND3, ALDH18A1, TRIM50, VEGFC, LAMC3, ETFBKMT, ST3GAL5, CP, FURIN, PARD6A, SMOC1, FRMD1, KCNJ4, PDE1A, LDLRAD4, KLHL31, CETP, NOTUM, TMX1, BCAN, ZBTB16, FKBP1B, PPP1R15B, CKAP2, CPT2, ORAI1, RIMKLB, CALCRL, MCAM, ACOX1, SLC25A4, ADCY3, FOXP2, CYSRT1, MSMO1, ST6GALNAC1, SLC43A2, DDX47, COL1A2, DCDC2, NLGN3, SLC7A9, DCLRE1A, ASB9, CAMK1D, ATG13, HECW2, TXNDC11, NEDD9, SPRY3, CNTF, DNAJA1, SPATA1, KLHL14, TENM2, KCNT1, SEL1L3, PER3, DUSP16, NOX3, ALPI, CCDC57, SOCS2, WDPCP, GPRC5B, SLC13A2, TRPM8, PACC1, INF2, DPP4, TAT, PRICKLE2, PSAT1, PM20D2, PGF, ALAS1, MAN1B1, SNTG1, ELAVL4, IQSEC3, YARS1, BIRC5, CSF3, DUS1L, IRF8, CYP3A7, TMPRSS12, NR5A2, NTRK3, TOR3A, CACNG7, NR1D1, NXPH2, FABP1, HOMER2, PEX5L, SRGAP1, MAFF, LY86, PLEKHN1, HYOU1, IGFBP4, MAOA, ANO8, HBG2, VWA3A, CHRNG, ZNRF3, KCNK10, IRF4, B4GALNT3, NAA15, RNLS, POLE, SLC35G1, HDAC10, EGR1, TESC, GUCA2B, CIP2A, KCNJ2, MEOX1, FOXE1, FGF23, FNDC7, SLC26A5, SDF2L1, POLR3G, AOC1, SLC4A9, TOPAZ1, PPARGC1A, LRRC39, MMP7, PPP2R3A, IGFBP2, CLU, PAG1, CYBB, TMEM9, TM4SF1, IPO7, SLC25A30, CD28, PRELID3A, HARS1, CFAP45, RAMP3, PRAP1, BRCA2, FAM117B, MYO3A, IFT54, SIDT1, TERB1, GRPR, ACSL5, IARS1, NR4A2, MTCL1, ARHGAP24, THY1, TLR5, OPRM1, PYROXD2, AKR1D1, AP1S3, TC2N, MPLKIP, SPRED2, ST3GAL3, ITPKB, RAPH1, SRPX2, TAPT1, FAM8A1, SREBF2, DYSF, IL22RA2, SYCN, CDKN2B, ABHD3, GZMA, SLC2A12, NSDHL, MLXIP, METTL24, KIF18A, MYBBP1A, ARID5A, CCL1, AKAP9, LYPLA1, TEF, NPB, ARHGEF1, CLN5, FDPS, HCN2, ZAR1, TAF15, LPL, SMARCA5, ENOX2, TBXAS1, CCDC88C, HADHA, PCP4, ISM2, CHADL, ZC3HAV1L, STC1, MYPN, PAX5, PLIN1, CHIA, SLITRK3, AKAP5, ACACA, MUSK, PI4K2B, TMEM135, PPP4R4, TIGD5, SLC25A29, SLC2A5, GPR171, MICA, POF1B, ANKRD33B, LYSMD3, LAD1, ST6GALNAC5, TMEM61, FASN, PRODH, EIF3E, DEPDC7, AR, GRM2, SDR42E2, CNNM1, MLKL, TPTE2, ABHD5, ACTA1, VAMP2, PASK, TCF7, FCGBP, IFFO2, SIAH1, SOX17, PPEF2, ADAM15, SHCBP1, HCK, KIFBP, LTBP2, MEF2B, GPX1, SLC22A31, LRRC3B, GUCY1B1, KCNT2, CYP4B1, PIANP, ADAMTSL5, SLC2A10, ADAMTSL2, PLA2G10, SV2B, ZBTB35, JAKMIP3, MAP3K7CL, CNTN1, CABLES1, CACNA1S, PAQR7, TSHB, WNT2B, ASTN1, SCFD2, REEP6, ADAMTS19, ULK2, CDHR3, PRDX1, PHLDA2, LRFN5, KRTCAP3, CDR2, RBM34, NGEF, KIF1A, GRIA1, LEKR1, SPINK7, EHHADH, THSD1, IL33R, PAPPA, PLCD4, DNASE2B, HHEX, H2BC17, ACOT12, CRABP2, TUBA4B, ACSL6, SCUBE1, ADAD1, IDI1

Column: Table_8.XLS-Sheet1-genes
Caption: In the liver, we found a total of 191 common DEGs (Figure 4A and **Supplementary File 8**)  The distribution of DEGs between HD-vs-ND and HN-vs-NN in the liver  Click here for additional data file
Genes (825): CNKSR2, FOXA2, KAZALD1, ASPM, IL1R2, CDHR3, TMPRSS6, BRINP3, ABCG8, TGM4, C8B, SCD, PCDH15, APOH, TNFRSF13B, DHX58, TESC, PGLYRP2, LVRN, FTCD, CCL19, ANKDD1B, BCL2L14, HSPB8, ADRA2C, NFIL3, GINS1, SLC16A12, SGIP1, CORIN, SLC15A1, CARNS1, PCK1, DHCR24, SIM2, GLDN, SOCS1, TF, GPR68, HAO2, FRMPD3, SLC35D3, SPAG5, ORM1, MT4, IGLL1, PHGDH, GRIK4, RIDA, DNAJC22, ITIH2, FOXE1, COL4A4, VAMP1, COCH, CYP21A2, CKM, GOLT1A, TNNC2, CES1, IGFN1, FGA, GCHFR, SPAG4, GLIS1, SERPINB2, PLXNA4, FFAR4, ASCL3, TOP2A, FKBP5, CSPP1, PYCR2, OSTN, PAX5, FMOD, ASIC4, ITGBL1, SOX21, LRRC15, DNAH9, SPRN, SCN3B, FANCD2, NR0B2, ERCC6L, F11, CDC6, UPB1, MYL1, SERPINA4, ECT2, MMRN1, FSCN2, F2, WNT4, SLC22A16, CAV3, FAM81A, ADCY2, LGALS2, FOXM1, HFM1, SHC4, BUB1B, CD9, TNNC1, TMEM158, LYZ, DOK3, PPEF2, TNNI2, HPD, BANK1, KMO, AMPD1, HSPA12B, NR4A3, CLCN4, ACSBG1, HR, SLC2A2, TRDN, TBX4, DPEP1, TMEM233, ERICH5, VSNL1, RASL11A, SGCZ, FCHO1, TINAG, SNCA, YKT6, LCN8, PBK, SLC4A4, CDH1, STRIP2, CLDN3, LYPD6B, SOST, KLHL4, BTLA, CKS1B, TTC36, CRHBP, MYBPC2, GRM3, CHRM3, NEB, KNTC1, PFKM, PNPLA3, PRR33, SLBP, WDHD1, CYP4B1, PROZ, H3C1, TOPAZ1, FBXL12, GJB1, IYD, KCNE3, MMP1, TRAIP, DIO2, DKK1, ELAVL4, INSM2, RSPO1, MZB1, MAP6, RAD21L1, KRT19, GADD45B, STXBP5L, NCF1, TMC3, PRPS2, C6, C8A, KCNAB1, TACR1, TNFRSF6B, FLT3, PNPO, SHROOM3, CPXM2, TOX, SERPINA1, VTN, KIF18B, HTR1A, MUC13, SH2D1B, CEP55, MPO, TUBA4A, CD200R1L, COL8A1, NXNL1, KIF1A, GPR25, RERG, KCNJ15, EPCAM, MSX1, UROC1, NEK2, SERPINC1, CNTN3, DHRS9, CD38, SAMD10, CFC1B, NIPAL4, CDCA3, ATP2A1, MLANA, ELFN1, DSCAML1, FADS6, ENTPD2, DGUOK, PM20D2, PCDHA13, AVPR2, TBX22, CYP7A1, BCL11B, GYS2, FAH, NDST4, GAS2L3, CGREF1, HSPH1, CHST4, APOB, SMC2, AMER2, ENTPD8, CKAP2, CD79B, CCN4, SH3BGR, CCNB3, TCF7, SH2D1A, USH2A, FANCB, ONECUT2, HOXC4, PSAT1, PSCA, NEFL, CDKN2A, CAPN14, CNN1, ZDHHC22, FZD5, UTS2R, DCLK1, CCDC83, SERPINA10, HNF4A, RAB25, VWA5A, HOXC5, NSMCE3, UPP2, SLAMF8, KCNC4, GPR132, HAPLN1, PLEK2, PLP1, FGB, KLHL32, SRRM4, SGO2, GJB5, MAB21L2, PIPOX, SERPINA5, MRPS34, KCNK15, NOTUM, KCNA3, APOA4, CD6, SLC15A2, GATA4, C3, SLC51A, HOXA9, MASTL, RIPPLY3, RHOBTB1, HTR3A, IRX4, FMO4, STMN1, SLC1A6, CCR7, CHRNA4, MICA, COL1A1, ACP3, RAB38, ANLN, SLC25A47, OCA2, EDAR, TMEM82, NACAD, HABP2, TNFRSF14, MYLK4, ALB, GDF5, FGF16, LRRC66, CREM, ZBTB16, MMEL1, ABCC2, SOX9, KCNJ4, SLC22A3, COL14A1, AGT, OR5AS1, GPNMB, SNCB, UPK3A, E2F7, GDF10, CDK1, STC2, CRTAC1, GTSE1, APOC3, SULT1C3, PCDHB15, SPP2, MYLK2, STK32A, RANBP3L, SLC7A7, GDF2, PPP1R3A, TAFA2, LAMP5, CLDN19, GPR139, CHADL, GRIN2A, GFRA3, SEZ6L, ELF3, HOXD8, PLA2G12B, PMEL, TMEFF1, CYP3A7, PLG, MAMDC4, WFIKKN1, IDO2, A2M, CD8B, TAT, TDO2, LHCGR, CCK, HHIPL2, A1CF, TK1, GPC3, CYP2J2, KIF20A, NUF2, CENPI, ADAMTS18, FABP7, NKX3-1, HAAO, EEF1A2, ISM1, SFRP5, RTN4RL1, CHGB, CKMT2, ETNPPL, CSRNP3, IL21R, RHOB, GPER1, CUX2, DRP2, CRNN, SMOC1, SLC38A4, EDIL3, COL24A1, FGG, LTBP2, CENPQ, KLHDC8B, RHOF, ATP7B, NTS, LRRC52, TULP1, TM4SF4, NETO2, SCTR, SRL, DNAH5, CTHRC1, KIF2C, SLC38A3, AQP5, TRAF3IP3, SLCO1B1, DNAJA4, NME4, VILL, CNTNAP5, PNLDC1, SERPIND1, HOXD10, QPRT, PCDHA7, SLN, R3HDML, DNM2, WIF1, E2F2, CDC45, MKI67, LHFPL5, TMEM121B, ADH6, PCDHA2, XIRP1, TLCD3A, CCL17, COL11A1, IGFBP1, PROC, AMER3, MXD3, AGXT, ETV4, S100A6, CAMK2N1, CENPE, ANXA13, KLHL30, MSTN, CYP2D6, COL12A1, POLN, RAPGEF4, MYOM2, AGBL3, PACSIN1, FANCI, AOC1, MYT1, HMOX1, KLHL31, MIOX, SIDT1, HOXC6, FOXA1, CAPN9, CHIA, CYP2C8, ENPEP, SGK2, VIP, STEAP3, HGFAC, DDC, DSP, TTR, MAP3K7CL, CACNG7, CXCL14, RASSF7, DNA2, CACNG1, MATN4, F9, MCM3, PLA2G3, DGAT2, MTHFD2, UBE2C, APOF, BAG3, ALDH1A1, MYBL1, TMEM52, ITPR3, ANKRD1, POU2AF1, NPM3, IGSF5, ACSM5, ANGPTL1, GC, APOA2, SH2D4B, GPRC5A, TCAP, LRRN1, CYP11A1, LEAP2, MTTP, CENPW, PEBP4, GPRIN2, CDH3, CENPF, PKIA, CBLN1, DUSP28, RRAD, CPB2, SHCBP1, ADH1C, SYNPO2L, ECM1, GPLD1, IGSF11, GADL1, EGR2, MSX2, ARHGAP19, ACTA1, RASAL1, SLC12A8, CD200R1, CFAP251, MYOD1, COL20A1, OSGIN1, TM6SF2, RBFOX1, ACKR4, MLPH, HSPB1, PTTG1, RACGAP1, ASPNAT, PDE1A, INA, SLC26A4, SPIC, LCAT, PAMR1, SLAMF1, NCAM2, ICOS, SERPINA9, PSPH, GREM1, SALL1, GRM4, SPINK5, CORO6, HOXB9, HPX, TBX1, KNL1, CENPO, NPTX1, COL6A6, CEMIP, SERPINA3, ADAMTS2, C1QTNF8, IRF4, SQLE, CLDN15, LRP2BP, OTOF, HTR2C, F7, HRG, PIGR, MAP7D2, PRKAA2, CHST8, PCDHA4, NOCT, CRISPLD2, DNER, EN1, RIMS4, FAT3, VWA1, EDN2, DIAPH3, DOCK3, RPL3L, CFI, HS3ST5, ALPK3, ALDH8A1, IRX2, ALPI, ELOVL6, ITIH3, NUSAP1, RGS22, SLC30A10, PPP1R1C, CBLN2, SCEL, LIPC, PAH, MALL, CHAC1, INHBE, RELT, IRX1, KNG1, ARHGEF4, FABP1, NTMT2, TRNP1, LRRTM3, AMBP, HMGCS2, NR1I3, HOXA10, TNNT3, FHL2, GRID1, ADAM8, MLIP, CREB3L3, AQP4, CELF3, HSPA5, FCGBP, FBP1, SOCS3, MAP7, TENM2, SLC6A12, SLC51B, MYOZ1, TBX5, IGF2BP1, GNG4, HOXA11, AHSG, LYPD6, JCHAIN, KIF12, FETUB, TMEM182, KIF15, SLC23A1, EAF2, ADAMTSL3, HOXA13, KERA, GCNT1, RCAN1, PCDHA12, SYNDIG1L, STAB2, HSPB2, XPNPEP2, TPX2, CDO1, ASIC2, SLC13A3, IL13RA2, ZC3H12D, SHROOM1, MMP27, PITX1, RRM2, F13B, LRATD1, GPR55, FAT2, NDC80, PRKAG1, FOSL2, KHK, CYP1A1, MAT1A, SIGIRR, PCDHA3, HOXD9, MME, HERPUD1, LRTOMT, ST14, TYRP1, HTR1B, BCAS1, B4GALNT4, CRB2, CXCR5, PLK1, TGM3, CDH10, EDA2R, C1QL2, APOA1, ESRP2, DTL, COL2A1, ACSM3, KCNJ9, GATM, SKA3, PPP1R3C, MCOLN2, COL23A1, TRHDE, PRKACA, GJB3, CLSTN2, ATF3, CLCNKB, KLHL10, NTNG1, MYBPH, TNC, HS3ST6, IHH, RAB40B, LECT2, WNT11, CWH43, COL1A2, IL18R1, BRCA1, PLIN5, DNAJB1, ARTN, WFIKKN2, CENPK, HOXC8, KCNK17, NPY, SLC27A2, MBL2, CCR10, SEBOX, CENPL, EGF, IL17REL, NR0B1, CIT, HS3ST4, ONECUT3, EXO1, SH3GL3, SLC8A3, EPHX4, CYTL1, MELK, ELAPOR2, ITK, C5, FOXO6, KIF23, HSD3B7, PDGFRL, KLHDC8A, CASQ2, ELOVL2, STMN3, PROKR2, PAQR9, PAPPA, TMEM72, B3GNT7, NPPB, TECRL, NMU, LITAF, HAO1, ACTN2, NR1H4, HOXC9, ADTRP, DBNDD2, CRK, NPTX2, LOX, FBP2, PLEKHD1, CNTNAP2, KAT2A, MYLK3, RSPO4, HGD, CYP27A1, SACK1D, SLCO1A2, VIT, GAMT, MLNR, ANGPTL3, IKZF3, GLP1R, GTSF1, MT3, DSCC1, GKN2, BATF3
